Paper: PMC7004658
Source: Rummagene, which extracts columns of genes from supplementary tables. Genes are given as human symbols even where the study used another organism, and not in the table's order.

Column: v1.xml-Table_2-Upstream_Regulator
Genes (10): IFNAR1, IRF3, IRF5, IRF7, NFATC2, STAT1, TLR3, TLR4, TLR9, TRIM24

Column: v1.xml-Table_6-Upstream_Regulator
Genes (10): IFNAR1, IFNG, IRF3, MYD88, PTGER4, STAT1, TICAM1, TLR3, TLR4, TLR9
